Paper: PMC9607601
Source: Rummagene, which extracts columns of genes from supplementary tables. Genes are given as human symbols even where the study used another organism, and not in the table's order.

Column: microorganisms-10-02087.nxml--Target
Caption: using M-MLV Reverse Transcriptase reaction Kit (Sigma-Aldrich) as suggested by the supplier. Sequence-specific primers (**Table 1**)  Sequence of Real Time-PCR primers and estimated product sizeGAPDHIL-6IL-8IL-10TNFαZO-1TLR2TLR4TLR9CD14MD-2NOD2Tollip
Genes (10): TLR2, NOD2, IL6, TJP1, IL10, TLR9, TLR4, CD14, GAPDH, LY96
